Paper: PMC10809172
Gene lists read by software from the paper's tables and supplementary files (Rummagene). Names were converted to human gene symbols, whatever the organism studied; row order is not kept.

Column: zwad317.nxml-Table_2-Gene
Genes (14): AHRR BRD2 CPT1A MAST4 MGRN1 NCDN PHOSPHO1 PLCD1 PRMT1 SEMA3C SLC29A3 SOCS3 TIMP2 WRAP73
